Paper: PMC11609308
Source: Rummagene, which extracts columns of genes from supplementary tables. Genes are given as human symbols even where the study used another organism, and not in the table's order.

Column: 41467_2024_54834_MOESM1_ESM.pdf-7-TENT1
Genes (5): PAPOLA, PAPOLG, TENT2, TENT4A, TENT4B

Column: 41467_2024_54834_MOESM1_ESM.pdf-13-siRNA_target
Genes (11): DDX39A, DDX39B, DIS3L, DIS3L2, NXF1, PAPOLA, PAPOLG, PHAX, SKIC2, ZCCHC8, ZFC3H1

Column: 41467_2024_54834_MOESM1_ESM.pdf-14-Antibody
Genes (12): DIS3L, DIS3L2, EXOSC3, NCBP1, NCBP2, NXF1, PAPOLA, PAPOLG, PHAX, SKIC2, ZCCHC8, ZFC3H1
